Paper: PMC13642130 (part 2 of 3)
Source: Rummagene, which extracts columns of genes from supplementary tables. Genes are given as human symbols even where the study used another organism, and not in the table's order.

Column: Table3.xlsx-Nasal_only-Genes
Genes (709): CD33, FCGRT, THRAP3, CNTN1, ATP5MF, CRELD2, STX5, TREX2, CDH11, FAU, TMED3, CHMP1B, IL34, HMGA1, FGFR2, ERICH3, DUOXA1, IL1R2, CD38, SIGLEC9, TLR3, CLEC2A, IDS, VPS41, CPXM1, BCCIP, FMNL1, PCSK2, DEPDC7, STARD5, PRP4K, NOLC1, FAHD1, S100A2, RSPH9, ATG101, ENG, ASRGL1, HACD3, KLK9, HSPA14, CEP192, IL37, LOC102723971, IK, AKR1C3, KRT79, RMDN1, RGMB, NPC1, SLC26A2, CBFB, MCEE, TBL1XR1, DDX42, KLK1, MCU, CARD11, ENTPD5, HDGFL2, RBM39, PRELID3B, KLK12, DNAJB6, DNER, BCL2L13, HYAL4, S100A16, LIPN, CDHR3, BACE2, RNASE7, PMPCB, TXNDC12, MMUT, TSPAN8, CHST6, GALNT17, ACIN1, CACNA2D1, ATP6V1B1, GMFG, MRPL48, NHLRC3, MTHFR, DGCR2, DNASE1, JMJD6, WFIKKN2, PLIN2, MRPL4, PRXL2A, CD207, NDUFA12, PTPRG, SLCO4C1, CNTNAP4, IL1R1, PRPF31, MDK, SUSD2, TMEM106B, MMP8, TMC4, SMIM5, MSL1, TGM5, CYB5B, MRPL1, ST6GALNAC1, SRSF11, PAF1, GLT8D1, SIDT2, PMEL, FGD2, LRP1B, SCGB2A2, SMARCA4, ACTR6, SNRPA, RGS19, MUC13, RNF13, COL21A1, CFL2, MSMB, DNASE1L1, KRT71, SAP18, LAMP2, CLPP, MFAP1, CHMP4C, TIMM13, ANKRD22, PTPRM, NADK2, STK38L, OTUB2, PLCXD1, SIPA1, PTPRE, RP1, DNAH11, SEC14L2, MEAF6, IL33R, PPT2, LUC7L3, BOC, PRADC1, TSC2, LARP7, FABP7, MAD2L1, HNMT, DVL3, S100A7A, ADA2, IDI1, PI4K2A, RBM17, NBR1, CLUL1, DHX8, TSPAN9, SLFN12L, IL36RN, MCCC2, SLITRK2, RBM10, MAPKAPK3, BPIFC, CHD6, NCBP2, POGLUT3, KRT75, MRPS28, STX6, GTF3C3, PALLD, GFM1, TIMM10, GDPD3, METTL9, LEO1, SLC25A13, GTF2A2, CNGB1, RAB24, FAM171A1, PRRC2C, SRPK1, VRK1, PLD4, LRRC20, RAB22A, DUSP14, TRANK1, TMED2, ZNF326, WDR91, ARSB, MOCS2, SNRNP40, CEP63, ACTG1, PM20D1, YOD1, ERBB2, ULBP2, CHIT1, EMC10, NAAA, EIF2AK3, EPDR1, ARK2N, ATAD3A, SEMA5A, HRAS, DNASE1L2, ATP12A, PRKAR2B, EXTL2, LMTK3, OAT, OBP2B, EPHA1, CIB1, NAGPA, SON, GAPDHS, ALDH3B1, CDK7, AAMP, PRAM1, THAP4, ACP7, AMIGO1, CSNK2A3, GPM6A, COX6A1, BCL2L1, HTATSF1, DUT, MRTO4, ICAM2, PLRG1, TAF15, CDON, KLK5, CLPB, ATP5MJ, NADK, PLCB4, MGST3, MACO1, LITAF, CFLAR, AKR1B10, TSPAN6, VNN2, MCAM, SRRM2, KRT15, NRXN3, PKHD1L1, BICD2, DUOX2, TMEM59, YME1L1, HS2ST1, TFIP11, GALNT13, CYB5A, PGLYRP1, COMMD2, CLEC2B, LRRK1, TMPRSS11E, SPRYD4, MMAB, PSG5, LAMA3, MUC15, LEMD2, CPSF7, RNPS1, ZBTB38, BPIFA2, TM9SF1, PARVG, TRIM2, SHOC2, IGK, VWA7, SIGLEC5, TYRO3, HLA-DPB1, B3GNT6, ACSL3, GCNT1, LCN15, ARHGAP32, HTRA2, EPHA2, MED20, C6orf58, CLEC5A, CDKN2AIP, VSIR, ISLR, GOLGA7, DLAT, VMA21, MUC2, IFT27, HCK, SLC27A2, CRIM1, RSPH1, GMFB, FAM3A, TSGA10, SCGB1A1, H2AC20, SLC15A1, ABCA13, MCM3, MANSC1, NLN, KRT76, PLXNB1, U2SURP, LMTK2, H1-3, STBD1, PTTG1IP, EPS8, MUC21, MLF1, SYNJ2BP, ALDH6A1, IMPDH1, SDF2L1, IFT57, MYBPC2, NECTIN2, CR1, DNAJC1, EXT2, IMPA2, GXYLT1, ROR1, LONP1, GOLGA4, PLLP, EMB, ITGAV, UBL3, RNF128, NDUFV2, TCERG1, CLC, NCLN, PTGES2, IL36B, IGH, RBM25, TLR5, KCTD5, TSFM, LY6G6C, NDUFS4, HNRNPH2, HBA2, SLTM, MYCBP, PGAM5, TOMM40, CES2, CCAR2, LRRC46, SARAF, PLA2G4D, MAGOH, TIMM44, PLA2G15, KRT3, PTPRZ1, LYVE1, ENDOU, SLC25A4, SMARCC2, PKDCC, BPIFB6, SLC15A4, SEMA4B, MT-CO2, CYSTM1, ZC3H18, IL1B, KRT31, FABP6, OGFOD3, HIBCH, HMOX2, TNFRSF19, MRPS22, ADAM17, MUC6, TSPAN1, EPS15L1, TIAM2, PGLYRP3, LTBP3, NRAS, BTF3, FCAR, TTYH3, ACOX1, RCN2, ERBB3, IFT74, CDCP1, NAP1L3, STX3, ZNF518A, NPTN, LMLN, HPGD, SNRPE, FRRS1, NUP43, PLB1, STX2, IL36A, BPIFB4, PLA2G4B, ALDH4A1, CRISP3, SAP30BP, SMARCA2, TMED5, EXOSC5, MACROH2A2, GOLGB1, SPRR2A, RWDD1, CHD4, TMEM40, LAMC2, NUP98, GNA11, CDA, FCGR3A, MRPL24, KDR, MET, KIAA1549, PCDHB14, SPRYD7, UTRN, INPP5A, ALOX15, HBG1, SIRPA, VSIG2, LNPK, ADAM23, TMPRSS11B, NKIRAS2, VLDLR, HMGCL, QSOX2, IL13RA1, SASH3, FBXO2, CFAP47, CPXM2, SAFB2, NECTIN1, BPIFB3, MAP4K4, ACP6, TMSB10, TANGO2, PRB1, KPNA3, TSR1, SART1, CR2, PLSCR1, CD200R1, CBX1, IL18R1, ATP2B4, ANLN, EMC8, SEMA7A, MAL2, ACADSB, SPINT2, PRPF40A, RRAD, NDUFS8, MGAM2, RBBP5, FYCO1, NCF1, HMOX1, SDF2, SPON2, PMPCA, SLC44A4, HEPHL1, SACK1G, CLCA1, CX3CL1, VSTM2L, RPTN, CADM4, MRPL12, CLCA2, SEMG1, CBX5, PCDHGA9, ACP2, SART3, ARL2BP, UBB, TDP1, TMED1, TXNL4A, SP100, PGK2, CD46, PRIM2, SLC60A1, PTPRN2, FUT3, PSPC1, ENPP5, ANXA13, TMEM219, ABCG2, CPT2, SMARCE1, ITGAD, H2BC18, RXYLT1, IWS1, TMEM87A, FAM237B, ALOX15B, RNF149, GABARAP, RBM15, NMNAT1, HIVEP1, MPZL3, BRICD5, TMPRSS11A, MECR, TNFRSF21, ICOSLG, DCHS2, UEVLD, MLF2, GNG5, SLC11A2, IFNAR1, TIMM9, LSM4, LONP2, HK3, FXN, ATP6V1C2, SCGB1C1, PRKACA, NUDT1, ENPEP, MAIP1, TCOF1, CRLF3, SPPL2A, KLK8, C1D, CALB2, COA3, HLA-DPA1, CDC50B, CGREF1, EFCAB5, SPOCK1, KREMEN1, SAFB, DAP, ACOT13, ARSG, SPRR1A, SEMA3C, R3HDM1, SLC37A2, FEN1, PADI2, GRPEL1, COX7A2L, STX4, TSPAN19, KRT25, MUC5B, RNF167, NOP2, WDR5, RGMA, SRRM1, GPM6B, AIF1, UVRAG, CEL, BST2, NME6, YES1, ADGRG2, FLT1, RAB4A, SEL1L, ANKHD1, CDC50A, VTCN1, TSPAN3, TEX264, EFCAB14, CLDN3, UBQLN1, ADGRE3, HEPACAM2, ABCD3, CHST9, SUN1, MGAM, BCLAF1, ARAP1, ADGRB3, STRBP, CAPSL, ZNF445, SERPINB11, GNPNAT1, ERLIN2, ATP8B1, ECI1, EXOSC4, JMJD1C, MAP2, PHF14, NDUFA9, UBAP2L, SAMM50, MSRA, MARK4, SLC25A12, PGLYRP4, PCDHB16, NENF, LGR4, EBNA1BP2, PPCDC, DHRS1, GPALPP1, TUFT1, ADAM28, DYSF, NEO1, CNTN4, HPCAL1, TDP2, WBP11, MGST2, HDGFL3, TMEM263, PNN, NDUFA6, IFITM2, POLR2G, PRB3, CCDC47, HFE, TBCC, GAL3ST2, GALNT12, PLAUR, ABCA12, SDHB, EPHB3, HMGB2, LY6D, SPART, POLB, RCOR1, LRRC59, CORO6, FCGR3B, PNPT1, SRSF5, SEPHS1, ERMAP

Column: Table3.xlsx-Plasma_Tear_only-Genes
Genes (70): EIF2B4, CCDC25, ZYX, ILK, AMPD3, PYM1, FBXO7, VAV1, ALDOB, EEFSEC, STUB1, NAA50, ALOX5, COPS5, SYTL4, EXOC7, KBTBD11, TAGLN, PRELP, APOF, RASA1, SLAIN2, FRYL, MAPKAPK2, SNX17, MAP1S, RAB6B, GMPR, GIT1, HECTD3, CLTA, PDCD5, AIP, PSMF1, DRG1, PODN, MFAP5, UBA7, EXOC4, RGS10, ADPGK, UBE2I, ELN, JPT2, ROCK2, MOGS, LPP, ZC3HAV1, MARS1, AIMP2, COLGALT1, NEK9, SEMA3B, TRIM26, ARRB1, IGBP1, KIAA1958, PRKRA, PTK2, TNIP1, EXOC8, SPECC1, SRC, AIDA, HBA1, DIPK2A, PRKAA1, RECQL, USP9X, GSK3B

Column: Table3.xlsx-Plasma_Nasal_only-Genes
Genes (316): RTN3, NCF2, BPIFA1, IARS2, COX7A2, ANGPTL4, STIM1, ABI3BP, ALYREF, CHP1, SF3A1, AEBP1, AGR3, ALDH2, SF3B4, NDUFB3, ERLIN1, SKAP2, ATP5F1D, RPN1, HBD, BASP1, PRNP, CEACAM8, PCSK5, SSR1, OGDH, ETFA, ITGB2, CDC5L, CCDC80, C1QBP, MT-CO2, RNASE2, GNB1, VNN1, SELL, VEGFC, STXBP1, EVI2B, ALDH18A1, DDX21, MMP3, ECM2, DHRS7, PSAPL1, PTPRC, FRZB, SF3B2, MAMDC2, SNED1, IQGAP2, ACTBL2, FGL2, PIK3IP1, SYNE2, NOP56, MASP2, ABHD10, CNBP, TMEM43, EBP, PLXDC2, MMRN1, H1-0, GP2, NUMA1, ADGRE5, DARS2, POR, S100A12, SERPINA11, IL16, SLC2A3, CNPY3, DCN, SPARC, SERPINA10, RAB37, ARHGAP25, VDAC3, CYBA, PRPF8, BPI, CHCHD3, TNC, FNBP1, CD36, HP1BP3, FAS, PLEK, LRP1, RAP2B, FPR1, PI16, EMD, CSF1, CD151, MTDH, ATP5PD, HSD17B12, PECAM1, SLC4A1, GNA13, HPSE, EPB41L2, PLAU, STC1, CFHR1, LETM1, UQCRC2, IGFBP2, PDGFD, FYB1, CFHR2, VASN, TMX4, ITIH5, F7, ART3, KRT23, TPR, ITGA6, CCAR1, NDUFS3, C1QA, AGPS, RAB15, SPOCK2, MASP1, SPCS2, VAPA, APOC2, KPRP, FAM162A, METTL17, SPINK5, HTATIP2, ANO6, PTX3, RPL13A, ACSL1, SUPT16H, LNPEP, CDH5, LPA, CFHR4, ITGAL, SIRPB1, UQCRC1, KRT12, APBB1IP, LDLR, LRPPRC, SULT1A1, PPIF, BCHE, TMX3, HM13, CA1, HNRNPUL2, VCAM1, SCGB1D2, CD47, CD5L, RETN, ACAA1, AFG3L2, APOBR, M6PR, IGFBP5, HSPA6, SDC1, EPB41, CFHR3, DAAM1, MYO1F, MACF1, IMMT, GPC4, SERPINE2, RECK, SNCA, RBBP4, GPD2, PML, STK10, ERGIC1, SUN2, SNW1, VWF, NDUFS5, LTBP4, HVCN1, DKC1, STX7, COL1A2, PZP, PLCG2, NNT, TGOLN2, CYBB, CFP, ETHE1, PLEKHO2, SLC25A24, MYL1, MECP2, CD84, ATP5ME, MRPS23, FLOT2, COX5B, REEP5, COX6B1, PLA2G7, COL6A3, IGF2, DOCK2, SPP1, ATP5PB, NOP58, F12, PIP4K2A, PROC, NDUFA5, BIN2, SDHA, TOP1, SLURP2, F13B, LPCAT2, NDNF, PDS5B, ATP5MG, ALOX5AP, MYCBP2, ARHGEF6, ICAM3, MGST1, SELP, H1-10, FGR, COXFA4, PRKAR1A, APOC3, SMC3, DMKN, TCIRG1, HINT2, MARCKSL1, ECH1, LOX, PRTN3, PADI4, DNAJC9, STOML2, UBTF, LBP, ERH, ECE1, ESYT1, CA4, SEC11A, TMED7, NCF4, SHROOM3, CPN1, DCUN1D1, GSDMA, CES1, SNU13, UNC13D, ENPP2, XRN2, MMP14, TM9SF3, DDX39A, ITLN1, PGRMC2, EPX, AIFM1, KHDRBS1, SSRP1, UQCRB, CDH13, RAC2, HADHB, ME2, LAMTOR3, VCAN, TOR1AIP1, LBR, BPIFB1, GABARAPL2, TMX1, HABP2, WAS, NRP1, NDUFB10, REG4, SNAP23, NCAM1, EMC7, SNRNP200, DKK3, BDH1, HLA-B, RAP1B, FCN3, TFF3, SUCLA2, PI3, UQCRFS1, RAB1A, ITGAM

Column: Table3.xlsx-Tear_Nasal_only-Genes
Genes (1213): TIGAR, TMBIM1, FUT2, GMPS, DYNC1LI2, GK, AARSD1, NUDT2, PLBD2, DAPP1, RIDA, GAPDH, EPCAM, TXNDC16, HDLBP, IGH, PPIE, VAMP7, SIRT2, USP47, GYS1, MYO15A, MATN4, ACTC1, GIPC1, NRDC, PCNP, KPLCE, KRT4, RAB33B, MDP1, ARFIP1, GPD1L, CTNND1, CST2, LXN, HIKESHI, BDH2, PTMA, OPRPN, TOM1L1, KIAA0513, C16orf89, GNPDA2, IMPACT, DNAJA1, SEMA3E, ADI1, PSMB7, PROM1, ALDH1A3, ARL6IP5, CHL1, APEH, BUB3, DPP3, CAB39L, FUT6, KLK14, KLK13, ENTPD6, ATP5IF1, OXR1, PAIP1, RPS7, HSPA13, NUTF2, SCRN2, MELTF, DTD1, UBA5, EIF2B2, NEB, INPP1, EIF2A, PRSS22, HNRNPF, PARD6B, ACAP2, SPR, ANKFY1, AIMP1, PKP3, CST1, THUMPD1, TACC2, BNIPL, CRISP2, SLC25A5, MUC20, TPD52L1, STAU1, CWF19L1, FKBP3, PLEKHS1, AP1B1, NUDCD3, PHYHD1, SEC23A, OAS3, NT5DC1, DDAH1, ACTB, ME1, TAX1BP1, APIP, PAFAH1B2, FGFBP1, FNTA, IDO1, MEMO1, H6PD, ADK, GGT7, IGL, NUDT9, SLC6A1, PSMB10, MRI1, DCPS, ST3GAL1, HUWE1, LIPH, PITPNB, ERMP1, PSPH, UGDH, BCAT2, XYLT1, FAM114A1, MAB21L4, CHI3L2, SCEL, SDCBP, EIF3J, SAMD9, CA6, SUMF2, PGM2, TRAPPC3, RTF1, BPIFB2, CDK5, SCGB2A1, ACOT7, TXNRD1, AKR1C2, SCIN, PIN4, SMR3A, TRNT1, ADSS2, XPO7, CHURC1, DDR1, TIPRL, EEF1E1, NT5C, GATD1, DNASE2, IFI35, RPL35A, CASP1, LRRC26, PPP4R1, BAIAP2, PSMB9, SERPINB8, ENSA, NQO1, WASL, ACO1, ACYP2, ARPIN, SRM, SCYL2, GAN, HSPA1L, UNC119B, NAT1, BPNT1, RPE, GAPVD1, PSMB3, MYO1B, POFUT4, EML4, USP15, RRBP1, GPT, HGS, ALDOC, TMPRSS2, GATM, MUC5AC, SEZ6L2, ADH1C, HOMER2, SLC12A2, MAT2B, ANKRD35, NDST1, PSMB2, DDT, RIGI, PSMC5, LRP11, GRIPAP1, RPL29, GSTM2, ADGRL2, GPX2, S100A13, MBTPS1, CARD16, LSM7, SNX18, BMP3, CHST1, AK3, THSD4, EML2, ACTL6A, CRNN, S100A14, SLIT3, HEBP2, MPZL1, BCAS1, IL6ST, NANS, PTPN11, NHERF2, PTMS, ALDH1L1, NAXE, TANK, CNOT12, PRPS2, MCM2, PSMD1, CXCL17, TNFSF10, UCHL5, LRPAP1, NMT1, GBE1, PSMD2, CRABP2, PSMD13, GALNT16, ARPC1A, SCGB1D1, SFTPD, TAX1BP3, QNG1, OS9, HIP1R, MUC1, GDI1, DCTN1, POLR2H, NBEAL2, GALNS, GMPPA, NUMB, FLNB, PPT1, SMPDL3B, PLD3, LSM3, LSAMP, CD81, KLK10, AP1M2, EEF1A1, GALNT6, ABRACL, B3GNT3, PSMB1, GDA, PACSIN3, ATP6V1H, UGGT2, SKIC8, CHMP3, ACP3, ENTPD3, PFDN2, TSG101, ARF5, CEACAM5, KIF21A, CEACAM6, ECHDC1, IL1RN, TSNAX, RPLP1, RAB1B, PLA2G4A, MYO5B, B3GALT5, PNPO, PSMD14, SPAG9, TMPRSS13, RPL19, EIF3H, VPS28, ST14, ADAM9, NIF3L1, CCDC50, ITFG1, IFT25, KLK6, KYAT1, TPD52, MUC16, PRR4, OSBPL2, CLIC3, PABPN1, SH2D4A, APPL1, VSNL1, GOLM1, LIN7C, FDPS, USP7, ADISSP, USP5, UNC45A, TOM1, SYAP1, GLRX3, SNRPF, B4GALT4, HSPH1, PPM1L, CLCA4, SHMT2, GNAI1, UFC1, NUDT5, TTC1, GSKIP, RBM3, NCK1, PPCS, UBE2V1, POLR2E, GALNT7, ASL, CTBS, STEAP4, UROD, MPP7, ADPRS, SERPINB4, NUBP2, PFAS, PCYT1A, SMPDL3A, SUMF1, GSTP1, GSTZ1, SERPINB6, GCLC, TMPRSS11D, NDRG1, P3H1, SDCBP2, GSTA1, S100A6, ATP6V1F, DNM3, PPP2R5A, LGALS8, GCNT2, LIPA, B3GNT9, PCYT2, TKFC, BRD4, APOBEC3A, ABCF1, FAM234A, GLB1, TRAP1, POFUT2, MYBPC1, ARHGAP27, VWA2, SMPD1, PITPNA, C1QTNF5, ACY1, BCR, CAPRIN1, PPP1R21, SIL1, RBBP9, CCL28, NAGLU, UBE2K, PIP4K2C, PLA2G2A, GLUL, VSIG10L, NUCKS1, TOM1L2, AP1M1, PRR27, AFDN, PLS3, DPYSL3, SEMA3F, BAG3, TACSTD2, SLIT1, PCDHB5, WDHD1, KIF13B, RPIA, LY96, SFRP1, YBX1, NMI, NAGA, ELOC, DNAJC5, NME2, ENOPH1, NIBAN2, BPGM, EFL1, HSPBP1, SLK, PYCR2, RBM4, SERPINB13, RAB38, SERPINI1, CTPS1, ATP6V1C1, ANXA8L1, PPP6C, RIC8A, LHPP, SLC5A8, OSBP, CLN5, KCTD12, PROM2, PDXK, COPE, PTPN23, LYPD3, DAG1, IDUA, CNN3, ALCAM, PSMD12, CADM1, VPS37B, SNX4, SLC5A1, CHKB, AASDHPPT, EIF3D, ALOXE3, TBK1, TOMM34, S100A1, ACACA, HINT3, NCSTN, FAM3B, NIBAN1, CA13, DNAAF1, HDGF, CLIP1, BID, LTA4H, ADH7, SERPINB7, TPP1, YPEL5, PSMC3, PSMB8, GALNT4, UFD1, SNCG, LZIC, AHCYL2, TG, IRAK4, PRKAG1, EMC1, ARIH1, TFG, CRTAP, ARHGEF16, DCTN6, GOLM2, GALNT3, VMO1, PFDN4, PPM1G, FUBP1, APOL2, TPPP, TKT, OCLN, CRYL1, SNX15, ITPKC, PRDX4, EDN3, RBM12, KYNU, PAFAH1B3, SRSF2, EIF5B, CBR3, PCDHGB6, CCDC93, GOLPH3, ANXA9, BLVRA, STRAP, CNDP2, SMAP1, TPST2, CST5, DDAH2, FTH1, CKMT1A, NQO2, F3, RCC2, RPS15, DLG3, RHEB, PSMA1, CNPY2, STAT1, TRMT112, IL18, CAPS, CSE1L, TSLIG1, CRISPLD1, LSM8, MAN2B2, GSS, GART, SMYD5, MPI, RBKS, CCT6B, RANBP3, RRAGC, THTPA, TP53RK, MYH14, DDX1, SPRR3, EPB41L1, DDX39B, C4orf33, GFPT1, NT5E, XPNPEP1, EGF, PPP1R7, UBE2Z, SUPT5H, RAC1, NIT1, TGFB2, ITSN2, TBC1D23, GALNT1, LAD1, BBOX1, GPRC5B, CSDE1, SLC3A2, IGSF8, FTL, RPS6KA1, PCBD2, MYO1E, SGSH, PHPT1, NUDCD2, HMGCS1, MIEN1, FREM3, PLAA, NXF1, PBDC1, GNE, UBXN6, PSMB4, PTGR2, TUBB2A, C1QTNF1, UBE2D3, RPS24, RPA2, KYAT3, REXO2, TMEM132A, STAT6, CPSF6, TCTN3, CPVL, WASHC3, PGM2L1, B3GALNT1, GUSB, ARFGAP2, RELA, ITGB4, PPP1R13L, MGAT4B, FKBP15, TCN1, AACS, PPIL3, PCDH1, BICDL2, GNS, ITPA, GBA1, GNPDA1, SRSF6, UBE2R2, PSMG3, SCRN1, RBMX, PAPSS1, FCHO2, UBE2H, HS3ST1, PVR, PIN1, SLC9A1, MAPK3, ABHD14A, STRN3, LRIG3, TJP1, DSG3, SELENOF, DIS3, PLBD1, CCDC88B, NEU1, MAPK13, GFUS, HDHD2, MTHFS, CRELD1, PIR, RAB25, KRT85, DAZAP1, SCRIB, GALNT5, MYO1D, CASK, COL4A5, RIPK1, CHST3, MIA3, PSMA2, ENPP1, CPPED1, MAN2B1, MYH10, FHIT, PSMD5, CMBL, CUTA, NIT2, RAB2A, PPP2R2A, VBP1, IL19, ATXN7L3B, HINT1, GRHPR, GCHFR, TJP3, TPD52L2, NCALD, SLC13A2, ARL2, RBM47, PKP2, SRP68, ITGA3, SEPTIN8, NAA10, PDLIM2, TRAPPC4, METRN, ARFIP2, MUC7, C1GALT1C1, ACLY, WFDC2, LARS1, NEMF, DPYD, CYB5R2, STARD10, CKB, CTNNB1, PGM3, COPG2, SYTL2, IFI30, PLOD2, TLR2, ENPP4, RPS6KA5, GLO1, ARL3, CPA4, ANKRD13A, SRRT, HK2, NECTIN4, PSME3, ENPP3, CAMK1D, HMGB1, MAPK1, TTC9, TNFSF13, HOMER3, PTPRK, FBP1, FUBP3, VPS29, GRK2, PRCP, AKR1A1, BROX, EXOC1, OSMR, CRK, TATDN1, RASAL1, HIP1, PFN2, SACK1H, MAN1C1, BKGD, UBFD1, SHPK, MOB4, SERPINH1, MAP2K2, ENO2, CHMP5, DDX23, RHOA, CGN, FBXO6, SCARB2, RP2, LAMTOR2, PUDP, NAPRT, SMG8, C19orf33, SAR1B, PPL, GUK1, RNMT, SUMO2, PSMD10, RAB13, ACE, TNPO1, DMBT1, TIAL1, PSMD6, EIPR1, SULT2B1, MTHFD1, ALPL, DENR, CTSL, ECPAS, GCLM, LIFR, CYRIB, KATNAL2, KLC1, VWA5A, UPK1B, LRRC47, PGAM1, CHMP2B, KRT7, ERC1, AP1S1, ALDH7A1, CNOT7, ANK3, SPINT1, DFFA, BTF3L4, LZTFL1, HIBADH, HNRNPAB, GBP1, GSDMD, OPLAH, FN3KRP, MZB1, CLNS1A, GMDS, MAT2A, SEC31A, CLIC4, MYO6, IL36G, TOR1B, GALM, SGTA, RNPEP, TPMT, CAPNS2, IMPA1, GBP2, PRSS8, PADI1, AGA, GBP6, FKBP5, GLCE, OGFR, MATR3, ESD, PCDHGC3, PTK7, ADRM1, SSH3, LMO7, CFAP20, GLOD4, FKBP4, PPP4C, FUS, EIF5A, GSTA2, UAP1, PDE6D, PUF60, LSM12, TOR1A, ARHGAP17, AGL, DPP7, CBX3, PSMB6, KIAA1217, STAM, COMT, PSMC2, PGM1, ABRAXAS2, PCBD1, COTL1, SHTN1, EPHX1, VPS13C, PLCD1, DNAJC8, DNAJB9, MAN1B1, SEC24C, NDRG3, NUDT16, STAT3, MGAT4A, STAM2, GAS6, TRAPPC2L, PALS1, DHRS9, FOLH1, GLA, ABHD14B, RBBP7, GMPR2, PTPA, MVD, PDLIM4, NTPCR, HYI, PSMB5, EIF4A2, DYNC1I2, SYNGR2, HYDIN, UPF1, RAB6A, PYCARD, EDA, ATG3, CCDC6, TUBB6, SERPINB2, FAHD2A, PPM1B, HSPA4L, SPOCK3, SHMT1, RNASET2, HSPA2, CRYBG1, ADGRF1, SEMG2, CERT1, EIF3B, RRAS2, MTAP, SLC15A2, RPL28, UBE2G1, SWAP70, FAT2, SNX27, CAPN5, HNRNPA0, PTER, LYPD2, AKR7A2, ADGRV1, EDF1, RPLP0, XPO1, AKR1B1, MYOF, CANT1, DKK4, GLTP, ESRP1, BAIAP2L1, CST4, HLA-F, COPB1, SDR9C7, B3GNT2, DEF6, HLA-DRB3, COPZ1, TROAP, TSN, AP3M1, PDZD11, DNPH1, CPM, SIAE, PRPSAP1, MAP2K1, TTLL12, LYPLAL1, CPE, TPPP3, VPS26B, B4GAT1, LPO, VPS4B, CASP7, IPO5, NTN4, ALDH3A1, DERA, SNRNP70, AGR2, EVPL, LRRFIP1, HEXA, KCNN4, EIF4G1, CEACAM7, PTN, GSTA4, PSMA5, RAD23A, SLC34A2, PREP, RPS23, RBP1, NSUN2, CASP4, A4GALT, ANO1, SETD7, MYG1, NAE1, PEPD, EPS8L2, CTSO, UCHL3, PITHD1, KRT19, ST6GALNAC6, PLOD3, ISG15, MANBA, COMMD9, HMGN5, PFDN5, MYDGF, U2AF1, SERPINB10, MLPH, RAB11FIP1, PTGFRN, PLA2R1, LOXL4, MRE11, ZZEF1, GCNT3, KHSRP, QDPR, ALDH1A1, ATP1B1, DLG1, FUCA2, PLD1, PFKFB2, RPSA, VPS35, ZPR1, DUSP23, ACTR1B, POLR1C, PPIH, KIT, SPTBN2, CROT, CD58, DPYSL2, EIF6, YBX3, PDCD6, PDAP1, LSM6, GAA, ST3GAL4, MMP7, PPP2R5D, G3BP1, DNAJC2, PRMT1, RUFY1, PHKA1, NHLRC2, ARHGAP12, SERPINB5, PPP1CB, RRM2B, ANGPT1, ACBD3, TES, MX1, SEC13, SUGT1, FUCA1, FAH, PCNA, DHRS11, PYGL, VPS26A, GGT6, HOOK1, ATP6V1D, DNAJC7, ARSA, DCPH1, ALDH16A1, GPRC5C, FCGBP, EGFR, SEPTIN10, FAM20A, THOP1, IVL, UBA6, FARSA, NDRG2, SEC23B, FOLR1, PGLS, CRYM, MESD, CREG1, GALNT10, HNRNPUL1, GALE, UBXN1, CEACAM1, CLIC6, CAMK2D, PRKAR2A, HMGB3, PLOD1, CORO7, HS1BP3, DDX3X, BCAR1, EPS8L1, SCPEP1, TRIM16, LSM2, UBQLN2, DYNLL2, GOLGA3, TXNL1, GPRC5A, EHBP1L1, IAH1, AQP5, NASP, RAE1, SLC6A14, TRIP10, NUDT21, PHGDH, EEA1, GALC, GALNT18, PRSS27, FRK, WDR77, CHMP1A, SRP14, TXNDC17, MMP10, HSD17B8, CRYBG2, ITGBL1, MEGF8, WBP2, QPCT, SORD, IDH1, FAF1, FKBP1A, TRIM29, OTUB1, UBA2, LANCL1, RTRAF, G3BP2, PABPC4, ADGRG1, EPPK1, EIF2B1, EWSR1, APPL2, OXCT1, TMC5, MUC4, RAB4B, LGALS9, PSAT1, ACTN2, MME, AHNAK2, RABGGTB, LACTB2, NME3, ISG20, TTC17, TMA7, GOLIM4, RAB9A, RALA, VPS4A, IDH3B, MPZL2, MPST, VWA1, CTNNA1, LIMA1, PTGR1, CPD, RMDN3, RAB35, HECTD1, PARP9, LCMT1, GRWD1, TNFSF13B, FAM3D, RPRD1B, PSCA, DYNLL1, PRRC1

Column: Table3.xlsx-Shared_all_three-Genes
Genes (1157): TUBB4B, CCT6A, CTSF, EXOC2, EEF1B2, PRKCD, YARS1, ADAM10, BACC1, ITIH1, DSC2, C1RL, SERPING1, GNPTG, ANXA11, DBNL, GOT1, GLG1, IDH2, BPNT2, CHMP4B, ITIH4, PLEKHF2, TGFBI, PRPF19, LGALS3BP, SH3BGRL3, C1QB, SELENBP1, CD2AP, RPS12, TF, CD82, ATP6V1B2, PKP1, FAM177A1, LRRFIP2, FGA, DSP, MAPRE1, DBI, RPL32, CYFIP1, FSTL1, ADGRG6, PYGB, CLIC1, RPS19, TARDBP, PMVK, LRBA, RPL7, BST1, RAD23B, CCT3, MNDA, CAMP, ATF6, PPP5C, RUVBL2, SUCLG2, NAP1L4, EIF3F, DDX46, CD44, PSMA4, ILF2, PEBP1, NPM1, WNK1, UBLCP1, CAT, TWF2, SERPINA1, USP14, ENDOD1, EIF5, RO60, DUSP3, OLA1, DECR1, CHI3L1, EXOC3, MAP4, CTSH, HYOU1, SF3B3, KRT2, CORO1A, TUBA4A, RPL30, AP2A2, ARL1, LCP1, RARRES1, PSMA6, ADAM15, DNAJA2, LMAN2, RBP4, SRSF3, H1-5, EIF2S1, ALB, SEC23IP, ATP6AP2, RPS10, TFRC, HNRNPC, SBSN, RPS2, CDC37, ATP5F1C, TALDO1, KRT78, AP2S1, LYPLA1, S100A7, CASP14, HSPA4, ANXA5, HNRNPU, EIF4H, SOD2, TRIM28, HNRNPA2B1, APOD, SNRPD3, SMAP2, DDOST, UBE2M, VDAC1, PSMD3, SNX1, C6, CD9, SH3GL1, HNRNPR, HTRA1, STXBP2, PGK1, RACK1, GATD3, RAB8A, ANP32B, CPN2, SRPRA, LSR, HEXB, ACTR1A, PGLYRP2, PAICS, PSMC1, MGAT1, C4B, MTREX, FERMT3, PACSIN2, GP1BA, HSPE1, RPS15A, UBR4, KRT9, CFH, C4A, DSTN, SF3B1, PICALM, S100A4, ATRN, TXNDC5, TOR3A, DSG1, MGAT2, EHD3, PSMC6, EPB41L3, PAK2, CCT5, RPL13, PKM, CACYBP, F10, DLD, EIF3M, PRDX3, RAB5B, SERPINC1, PFKM, S100A9, UGGT1, DDX17, API5, RPS4X, CLINT1, RTCA, TARS1, KRT18, SET, GM2A, STK24, WDR1, HLA-DRB1, GPX3, CAND1, FASN, NPLOC4, ANXA1, YWHAG, SPARCL1, ABCE1, LGALS3, CSK, SERPINB12, MAN1A1, RAB18, B3GAT3, CNDP1, MLEC, SMC1A, PLTP, VARS1, FUT8, COPS6, IGFBP3, ST13, CHAD, RPS6KA3, HNRNPL, MARK2, CTSG, MSN, STIP1, RHOG, ABI1, OLFM4, RCN1, HSPA9, PSMD7, NCKAP1, GGH, RPL10, EIF3E, ARPC4, EIF2S2, SSBP1, HSPG2, TMED9, ARG1, COPA, STK4, HSP90AB1, MYO18A, CTTN, ILKAP, CAPZA2, RPS21, RUVBL1, C6orf120, ALAD, PMM2, AQP1, CPB2, HNRNPM, COL18A1, MIA, MYO1C, HSD17B4, H1-4, PDCD4, ISOC2, CARS1, GRN, PON3, PPID, CYB5R3, UFL1, TPI1, PSMD8, TPP2, GMPPB, YWHAB, LCAT, ARPC3, PPP3CA, PDHB, GNAS, PPIA, NONO, RNASE3, ATP2A2, CMAS, ACAA2, RPA1, ORM2, CBR1, CSNK1A1, GCA, AP3D1, CAPZB, GALNT2, SELENOP, EFEMP1, PLCB3, SCAMP2, EFHD2, RPS28, ACTN1, MGLL, EIF4A3, IQGAP1, SYPL1, LRRC57, RPS5, CLTB, HRG, PLEC, SNX6, SEC61B, SEPTIN9, CSNK2A2, EEF1D, A2M, RPS27, TGM3, RAB5C, STOM, KRT8, MAN1A2, ATP6V1E1, SEPTIN2, RPL27A, BCAP31, CCT8, CAPNS1, PFN1, APOM, CAB39, EIF4E, F9, HPX, ATP6V0D1, THBS1, EIF3K, SNRPD2, SCP2, AHSG, SNAP29, CNN2, NSFL1C, SERPINA5, PPA2, RPS25, DSG2, PSMA7, LSP1, FAM3C, MARCKS, AP2B1, KRAS, ACTR3, CFB, SRP9, GNAI2, TGM1, EIF3I, LYN, LMAN1, LMNB1, SERPINF1, CTSC, SQOR, CDH2, MPO, YWHAQ, SOD3, DDX6, PSMA3, CRYAB, RAB5A, AK1, NBL1, NCCRP1, CD177, MATN2, WASF2, ATIC, NME1, HLA-A, NARS1, B4GALT1, PAK1, RPS3, CFI, PTGES3, SLC38A10, BTD, ARF6, LGALS1, CCT2, CCT7, SAR1A, DHX9, MFGE8, ERP29, RPL22, IST1, KIF2A, ST6GAL1, CD59, OAF, HADH, RARRES2, CORO1C, DDX5, COL6A2, IPO7, VPS36, C4BPB, CTSB, CDH1, CYCS, OLFML3, CDC42BPB, ETF1, PSMC4, RPN2, VIM, ZG16B, S100A8, CSTB, CTBP1, PCBP2, FGG, IGFBP7, PRPS1, TIMP2, RPS17, TLN1, NAXD, FLOT1, JCHAIN, EFEMP2, RDX, ACADVL, ANGPTL1, SNX5, RAN, ETFB, STMN1, SERPINB3, RPL3, FABP5, CSRP1, USO1, ATL3, CMPK1, RPL17, PTPRF, CTSA, KPNB1, APOE, LGALS7, ATP6V1G1, SFN, EFTUD2, PPP3R1, RINT1, PCBP1, XRCC6, ALDH9A1, NPNT, NIPSNAP3A, DDB1, SULF2, APMAP, NDUFS1, STK26, ACADM, SDC4, ORM1, HAL, FLG2, PLS1, PRPSAP2, LCN1, HK1, CHID1, EIF4A1, RPS6, PDGFC, RPS20, CTSV, CYB5R1, CAST, TTR, VCP, ARF4, LTF, DNM1L, ARPC2, ATP6V1A, CAPN2, ROCK1, PLIN3, SERBP1, DEK, RAB8B, C7, ALOX12B, RPL23A, PIP, CETP, FBLN5, RARS1, AARS1, SPTAN1, DTYMK, GYG1, HSPB1, ARRDC1, TUFM, PRKCSH, PTBP1, BLMH, NHERF1, CCS, TST, PDCD10, RAB3D, ABLIM1, DYNC1H1, RALB, MYH9, KRT6A, BSG, GSPT1, ASPH, ARPC5, DCTN2, ERP44, IMPDH2, RPL24, SYTL1, DGKA, GOT2, PRSS3, RASSF5, SF3A3, IGFBP6, HLA-C, STXBP3, TMOD3, PODXL, HNRNPA1, INHBA, PLEKHF1, HPR, DDI2, RPS18, RPL4, APCS, QARS1, CKAP4, GPNMB, COLEC10, CALU, ALDOA, NAP1L1, HNRNPD, EZR, NUCLEOLIN, GRB2, ACAT1, APP, LIMS1, DHX15, LAMP1, KRT13, SERPINA4, PGD, CORO1B, ELOB, VASP, APLP2, KRT16, MGP, LGALSL, DSC3, RAB27B, ATP5F1A, NAGK, YWHAH, EIF3L, TP53I3, FETUB, GSR, RPL9, MYADM, LAMC1, TMPO, SLPI, GPC1, BCAM, ICAM1, AFM, PACS1, NEDD8, ISOC1, IL1RAP, HNRNPA3, SNRPD1, SRSF1, PDIA5, KRT80, TMED10, LUM, NUP93, ELANE, SAE1, CTSD, EEF1G, C3, CIRBP, C8B, VCL, DNAJB1, PRDX1, PAFAH1B1, PARK7, C1QC, KARS1, C1S, SERPIND1, HSD17B10, AGFG1, FBLN1, PURA, NUCB1, RBM8A, ARL8B, SERPINB1, RPL10A, ACO2, FARSB, SH3GLB1, RPL11, AHCY, BLVRB, SNX9, HLA-DRA, HSP90B1, APOA1, SRI, RPS13, SERPINA6, YWHAE, WDR44, VTN, RPL37A, COPG1, F11R, KRT14, TMED4, EPRS1, COCH, SRP54, RPL12, CCT4, SCFD1, TUBA1C, ECM1, PTPRS, PARP1, GPX1, TAGLN2, S100A10, JUP, HGFAC, UXS1, NPEPPS, RAB10, CRYZ, DYNC1LI1, APOB, B2M, SEPTIN11, AZU1, TMEM63A, GPX4, NAMPT, CAPZA1, GLUD1, RPL18, LUC7L2, ABCB9, SSB, XYLT2, ACYP1, AHNAK, TGM2, KLK11, RNH1, CRTAC1, PPIB, PURB, RPL38, FH, ADD1, LCN2, ST3GAL6, TYMP, ILF3, APOC1, GSTO1, NEU2, SERPINA7, RPS16, PDLIM5, ATP1A1, GSN, CS, NCK2, CA2, H3-7, SAA2, MAP2K3, RPS14, CD63, ADIRF, TAPBP, B4GALT5, TXN, CLEC3B, ACTR2, PRSS1, CLU, LAP3, CPNE3, C5, TOLLIP, PRDX2, RPL18A, HNRNPK, S100P, CARHSP1, SLC44A2, ARHGDIB, SLC25A3, SOD1, SERPINF2, PA2G4, VPS25, DARS1, ARHGAP1, PEBP4, ERO1A, DCTN3, GPI, RPL34, FBLN2, CP, RPL8, HSPD1, PLG, FBL, SYNCRIP, QSOX1, APOH, UBA1, TIMP1, AP2A1, SND1, VAT1, IDE, AGT, SH3BGRL2, AHSA1, PTGDS, PNP, PDHA1, ANG, ANXA2, RTCB, CNP, TPM4, CHMP4A, AP3B1, KIF5B, EIF3G, NT5C3A, ARHGAP18, ELAVL1, P4HB, RSU1, FKBP2, WARS1, ARHGDIA, RPL36, APOA2, TWF1, H4C1, PLPBP, CDSN, C1orf116, SDF4, TCP1, TBCA, ECHS1, CPNE1, TJP2, POF1B, HADHA, ANP32E, SH3BGRL, TGFBR3, GET3, OSTF1, NSF, HBB, ARHGEF1, ITIH3, SNRPA1, CLTC, PPME1, DSC1, RPL23, PCOLCE, ZNF185, EHD4, C4BPA, HAGH, APOL1, EIF3A, ASS1, ARPC5L, ATP5F1B, ALDH3A2, ARPC1B, ITGB1, RPL5, ATP6V0A1, IGF2R, FLG, C9, NT5C2, TPT1, ACTN4, KTN1, F2, PPIC, LDHB, RPS11, TPM3, CDC42, TAOK3, ANXA3, CSNK2B, C1R, FLII, DIABLO, LASP1, SEC22B, TMEM109, HP, CPQ, CHMP2A, GARS1, COX6C, IFI16, SERPINA3, CTSS, CAPG, MOB2, ATP6AP1, SKP1, RPS9, SMU1, S100A11, DNPEP, FDCSP, HSPA8, CFL1, PROZ, PTPN1, IARS1, OXSR1, DNAJB11, PPP2R1A, NAPG, SNX12, A1BG, KIAA0319L, ITIH2, HARS1, SPTBN1, SPCS3, LDHA, C8A, CD109, CDK5RAP3, DNM2, KLK7, PDIA4, RAB21, OGN, RNASE4, RANGAP1, PSMD11, CFD, XRCC5, PDLIM1, VDAC2, COX4I1, SORT1, PDGFA, ANXA6, MGAT5, MINPP1, EHD1, RAP1A, TBCB, GLRX, LMNA, SARNP, AK2, SLC14A1, COPS2, KRT17, KRT10, KRT77, AP1G1, NOS2, AGRN, HNRNPDL, BZW1, RPLP2, NUDC, PSME1, RAB7A, ERAP1, CTSZ, SEPTIN7, AZGP1, YWHAZ, EIF4B, HCLS1, TUBB, SYK, CHST14, RPL26, NAA15, ASAH1, CLSTN1, ANXA7, ATP5PO, NUDT3, HSPA5, MVP, FLNA, HSP90AA1, F5, PIGR, RPL7A, PEA15, LYZ, PSMD4, PCMT1, TRIM25, RALY, GPLD1, ANP32A, SAMHD1, C2, ADH5, ARCN1, RAB14, LRG1, PRKDC, DPP4, EEF2, PHB1, PDCD6IP, PLP2, RPS3A, LACRT, ALDH5A1, IDH3A, YKT6, DLST, TPM1, C8G, PSAP, PCYOX1, CST3, UGP2, GGCT, FURIN, CSTA, HNRNPH3, GSTK1, PFKP, EFNA1, LAMB2, FGB, DIAPH1, VTA1, RTN4RL1, METAP2, MTPN, COPS8, TSKU, NDUFV1, GAPDH, MDH1, PDIA6, COMP, RPL35, HRNR, ADD3, MDH2, IGFALS, CST6, STRN, GPS1, CKAP5, A2ML1, PPA1, UBE2L3, SERPINB9, SAA4, SORL1, MACROH2A1, ERAP2, DCD, RANBP1, CRKL, GDI2, C18orf63, FMOD, PTPRJ, KLKB1, TMSB4X, FN1, NACA, NAPA, CUL3, NUCB2, COPB2, MB, VAMP8, SUB1, LFNG, MAN2A1, MMP9, LGMN, HPRT1, SSR4, CAPN1, GC, LMNB2, APRT, EIF4G2, PRSS23, ITGA2, SNX2, ATF6B, DNAJB2, PPP1R12A, CALML3, B3GNT7, ANPEP, PRDX6, EPHB4, PSMD9, PROS1, PON1, MAN2A2, RAB11B, CD55, EPS15, KRT5, MYL6, DIP2B, KRT1, APOA4, PTPN6, HEBP1, AP2M1, G6PD, SRP72, KRT6B, GNAQ, SRSF7, GLIPR2, SH3KBP1, MANF, SUCLG1, AMBP, MAPK14, SARS1, BZW2, CAP1, TINAGL1, GANAB, CD14, MSLN, LTBP1, ADSL, COPS4, ACP5, RPL15, MIF, KNG1, SERPINA12, RAB27A, PFDN1, CALR, PDIA3, STK38, TCN2, SNX3, SBDS, CALML5, NPC2, DNAJC3, HNRNPH1, RPL31, APEX1, RPL14, UMPS, PPP1CA, PGRMC1, RPL6, COL6A1, ENO1, SH3GLB2, SFPQ, CUL5, FSCN1, PSME2, PFKL, DCXR, ASPRV1, ACP1, PHB2, U2AF2, PLXNB2, RPS8, ANXA4, LAMTOR1, RPL27, CANX, PRDX5, PABPC1, PAM, BAG1
